Paper: PMC6293633
Source: Rummagene, which extracts columns of genes from supplementary tables. Genes are given as human symbols even where the study used another organism, and not in the table's order.

Column: 13229_2018_247_MOESM6_ESM.xlsx-inheritance_of_missense_CADD_30-geneList
Caption: We discovered 249**6**  Data 3. Validation results for MIS30- variants. (XLSX 139 kb)
Genes (37): ADNP, ANK2, ASH1L, ASXL3, CDKL5, CHD2, CHD8, CTTNBP2, CUL3, DDX3X, DOCK8, DSCAM, DYRK1A, FOXP1, GIGYF2, GRIN2B, ITPR1, KMT2C, MECP2, MED13L, MYT1L, NAA15, NCKAP1, PHIP, POGZ, RALGAPB, RIMS1, SCN2A, SHANK1, SHANK2, STXBP1, SYNGAP1, TNRC6B, TSC2, WAC, WDFY3, ZNF292

Column: 13229_2018_247_MOESM5_ESM.xlsx-LGD-GeneID
Caption: putative severe mutations (92 LGD and 129 MIS30+) yielding an overall validation rate of 9**5**  Data 2. Validation results for LGD and MIS30+ variants. (XLSX 105 kb)
Genes (84): ADNP, AHNAK, AK8, ALDH5A1, ANK2, ANK3, APOBR, ARHGAP32, ARID1B, ASXL3, CACNA2D3, CDH10, CDKL5, CHD2, CHD3, CHD8, CRYBG3, CTTNBP2, CUL3, CUL7, DDX3X, DLG2, DNAJC6, DOCK8, DSCAM, DYRK1A, FOXP1, GIGYF2, GPRIN1, GRIN2B, IQGAP3, ITPR1, KMT2C, KMT2E, KMT5B, LAMC3, LZTR1, MAP3K1, MECP2, MED13L, MFRP, MKI67, MOV10, MYT1L, NAA15, NAV2, NCKAP1, NCOR1, NFIA, NRXN1, P4HA2, PARD3B, PASK, PHF2, PHIP, PLXNA3, POGZ, PROX2, PTEN, RALGAPB, RELN, RIMS1, SCN2A, SETD5, SHANK1, SHANK2, SMARCC2, SNX5, SPAST, SPP2, ST3GAL6, STXBP1, SYNCRIP, SYNGAP1, TCF4, TCF7L2, TNRC18, TNRC6B, TRIP12, UIMC1, UNC80, WAC, WDFY3, ZNF292

Column: 13229_2018_247_MOESM5_ESM.xlsx-MIS30-GeneID
Caption: putative severe mutations (92 LGD and 129 MIS30+) yielding an overall validation rate of 9**5**  Data 2. Validation results for LGD and MIS30+ variants. (XLSX 105 kb)
Genes (107): ABI2, ADCY5, ADCY9, ADGRL2, ADNP, AGAP2, AGO4, AHNAK, ALDH5A1, ANK2, ANK3, ANKRD11, ARID1B, ARVCF, ASH1L, CACNA2D3, CASK, CCDC88C, CDC45, CERT1, CHD2, CHD7, CHD8, CNOT3, CSMD1, CTNND2, CUL3, CUL7, DHX9, DIP2A, DLG2, DLGAP1, DOCK8, DSCAM, DYRK1A, EIF4G2, EPHB2, FOXP1, GABRB3, GALNT18, GIGYF1, GIGYF2, GLI2, GRB10, HECTD1, HIVEP3, HNRNPU, HTR5A, IQGAP3, ITPR1, KAT2B, KATNAL2, KIRREL3, KMT2E, LAMC3, LZTR1, MAP3K1, MED13L, MKI67, MLH1, MOV10, MYO1E, NAA15, NAV2, NBEA, NCOR1, NEMF, NFIA, NISCH, NRXN1, NSD2, NUAK1, P4HA2, PARD3B, PAX5, PCOLCE, POGZ, PPM1D, PSEN2, PSME4, RAB2A, RALGAPB, RELN, RIMBP2, RIMS1, SBF1, SCN1A, SCN2A, SETBP1, SHANK2, SIN3A, STAM, STXBP1, STXBP5, SVIL, TAF13, TCF4, TNRC18, TNRC6B, TRIO, TRIP12, TRRAP, TSC2, UNC80, WAC, WDFY3, ZMYM2

Column: 13229_2018_247_MOESM2_ESM.xlsx-2_gene-Gene
Caption: combined the results from phase I sequence data from an additional 851 probands for **2**  Data 1. QC for samples and genes. (XLSX 141 kb)
Genes (210): ABI2, ADCY5, ADCY9, ADGRL2, ADNP, ADSS2, AGAP2, AGO4, AHNAK, AK8, ALDH5A1, ANK2, ANK3, ANKRD11, ANP32A, APH1A, APOBR, ARHGAP30, ARHGAP32, ARID1B, ARVCF, ARX, ASH1L, ASPNAT, ASXL3, BCL2L11, CACNA2D3, CASK, CCDC88C, CDC45, CDH10, CDKL5, CERT1, CHD1, CHD2, CHD3, CHD4, CHD7, CHD8, CHRNA7, CNOT3, CRYBG3, CSMD1, CSTF2T, CTNNB1, CTNND2, CTTNBP2, CUL1, CUL3, CUL7, DCX, DDX3X, DESI2, DHX9, DIP2A, DLG2, DLG4, DLGAP1, DLX3, DNAJC6, DOCK8, DSCAM, DYRK1A, EIF4G2, EPB41L3, EPHB2, ERBIN, FAM8A1, FOXP1, FOXP3, GABRB3, GALNT18, GIGYF1, GIGYF2, GLI2, GPRIN1, GPS1, GRB10, GRIN1, GRIN2A, GRIN2B, HDAC9, HECTD1, HIVEP3, HNRNPU, HTR5A, IL27, ILF2, IQGAP3, IQSEC2, ITPR1, KAT2B, KATNAL2, KCNH3, KDM6B, KIRREL3, KMT2A, KMT2C, KMT2E, KMT5B, LAMC3, LHX1, LZTR1, MAP2K6, MAP3K1, MECP2, MED13L, MFRP, MKI67, MLH1, MOV10, MTMR12, MYT1L, NAA15, NAV2, NBEA, NCKAP1, NCOR1, NEMF, NFIA, NISCH, NLGN3, NLGN4X, NR2E3, NRROS, NRXN1, NSD2, NTM, NTNG1, NUAK1, P4HA2, PARD3B, PASK, PAX5, PCOLCE, PHF2, PHF7, PHIP, PLXNA3, POGZ, PPM1D, PPP2R5D, PROX2, PSEN2, PSME4, PTEN, PTPN11, RAB2A, RALGAPB, RANBP2, RELN, RIMBP2, RIMS1, RNF38, RPL19, SBF1, SCN1A, SCN2A, SENP8, SETBP1, SETD5, SHANK1, SHANK2, SIN3A, SKI, SLC6A1, SLC6A8, SLC9A3, SLITRK5, SMAD2, SMAD4, SMARCC2, SNX5, SPAST, SPP2, SRCAP, ST3GAL6, STAM, STXBP1, STXBP5, SUPT16H, SVIL, SYNCRIP, SYNGAP1, TBL1XR1, TBR1, TCF3, TCF4, TCF7L2, TNRC18, TNRC6B, TRIO, TRIP12, TRRAP, TSC2, TUBA1A, UIMC1, UNC80, VCP, WAC, WDFY3, WDR26, WDR45, YTHDC1, ZBTB45, ZC3H4, ZFHX3, ZMYM2, ZMYND11, ZNF292

Column: 13229_2018_247_MOESM7_ESM.xlsx-all_validated_DNMs-GeneID
Caption: 30 (termed MIS30+; n = 133), because of their higher DN and pathogenic probability [1**7**]  Data 4. Summary of DNMs detected in this study. (XLSX 25 kb)
Genes (38): ADNP, ANK2, ASH1L, ASXL3, CDKL5, CHD2, CHD8, CTTNBP2, CUL3, DDX3X, DOCK8, DSCAM, DYRK1A, FOXP1, GIGYF2, GRIN2B, ITPR1, KMT2C, MECP2, MED13L, MYT1L, NAA15, NCKAP1, NSD2, PHIP, POGZ, RALGAPB, RIMS1, SCN2A, SHANK1, SHANK2, STXBP1, SYNGAP1, TNRC6B, TSC2, WAC, WDFY3, ZNF292
